Paper: PMC4632085
Source: Rummagene, which extracts columns of genes from supplementary tables. Genes are given as human symbols even where the study used another organism, and not in the table's order.

Column: srep16129.nxml--Gene; srep16129-s2.xls-SNV_INDEL-GENE
Caption: Through the filtering steps, 45 variants were identified in the end and listed in **Table 1**  List of the 45 high-confidence non-synonymous mutations identified among 63 NMTC patientsAPCEPCAMMSH6BRAFATMMEN1BRCA2GNASMSH2BRCA1WRNTIMM44WT1
Genes (13): APC ATM BRAF BRCA1 BRCA2 EPCAM GNAS MEN1 MSH2 MSH6 TIMM44 WRN WT1
